Paper: PMC13375114 (part 1 of 2)
Source: Rummagene, which extracts columns of genes from supplementary tables. Genes are given as human symbols even where the study used another organism, and not in the table's order.

Column: mcr-25-0964_supplementary_table_s2_suppst2.xlsx-List_of_qPCR_primers-TARGET_GENE
Genes (36): ATF3, ATF4, ATP2A3, CALML5, CLGN, CYP1A1, DDIT3, DDIT4, E2F2, EIF2AK3, FGFR3, GADD45A, GAPDH, GPX8, HSPA5, IL32, INHBE, LCN2, LRRC49, PPP1R15A, RAB39B, RET, RPN2, SCEL, SEC61A1, SEC62, SEC63, SSR1, SSR2, SSR3, SSR4, STT3A, TCF19, TK1, TMEM258, TRAM1

Column: mcr-25-0964_supplementary_table_s4_suppst4.xlsx-MCF7-Gene_name
Genes (166): ABCC10, ACAP3, ACTR3C, ADAM8, ADAMTS13, ADCY6, ALS2CL, AMDHD2, AMH, ANO9, AP1G2, AP5Z1, ARFRP1, ARHGAP33, ARHGEF10, ARL6IP5, ARSA, ASIC3, ATG16L2, ATP5PD, BLVRB, C1orf159, CAMTA2, CCDC57, CCDC78, CDC26, CELSR3, CENATAC, CLCN7, CLIP3, COL1A1, COL5A1, COL7A1, COX6C, CPNE7, CSAD, CUL9, D2HGDH, DCST2, DDIT4, DDX39B, DENND4B, DGKQ, DMAC2L, DMPK, DNHD1, DOC2A, DOCK6, DYNLT3, EMC6, EME2, ENGASE, ENOSF1, ENTPD2, FAM193B, FANCA, FBXL6, FBXL8, FDFT1, GABBR1, GADD45GIP1, GHITM, GIGYF1, H2AC20, H2BC12, HCN3, HES1, HGFAC, HOXC8, IDH1, IDI1, IDUA, IFT57, ISG15, ITGA2B, KCNC3, KIFC2, KLC1, KLHL17, KMT2B, KMT2D, KRT81, KRTCAP2, LAMA5, LAMTOR5, LENG8, LRRC14, LTB4R, LTB4R2, LYPD3, MAMDC4, MAN2C1, MAPK15, MAPK8IP3, MATR3, MBD6, MEGF6, MICALL2, MLXIPL, MNMIP1, MRNIP, MROH1, MROH6, MUC5B, MYLK3, MYO15B, MYO18A, MZF1, NAPRT, NBEAL2, NDUFA6, NDUFS5, NEURL4, NME4, NRBP2, NUCB2, OBSCN, OSBPL7, PABPC1L, PCNA, PDCD10, PGGHG, PIDD1, PIEZO1, PKD1, PLEKHG5, PLXNA3, PLXNB1, PLXNB3, POLD1, POLR2J, RANBP17, RANBP6, RHPN1, RPL23A, RPL38, RPS20, RPS27, RPSA2, RSKR, S100A14, SBDS, SCX, SEC11C, SLC22A17, SLC26A6, SLC60A2, SRRT, SYNGAP1, SYVN1, SZT2, TAF1C, TAS2R3, TATDN3, TCIRG1, TPCN1, TRIM66, TUBG2, UBASH3A, WDR90, WDR97, YJEFN3, ZDHHC8, ZMIZ2, ZNF66, ZNF692

Column: mcr-25-0964_supplementary_table_s4_suppst4.xlsx-TAMR-Gene_name
Genes (1987): AARSD1, AASS, ABCA12, ABCA2, ABCB10, ABCB9, ABCG2, ABHD15, ABHD2, ABHD4, ACAA2, ACACA, ACADVL, ACCS, ACKR3, ACLY, ACOT11, ACOT7, ACRBP, ACSBG1, ACTB, ACTG1, ACTMAP, ACTRT3, ADAM17, ADAM20, ADAMTS1, ADAMTS17, ADAMTS3, ADAMTSL5, ADCY1, ADCY3, ADCY9, ADGRF3, ADGRL1, ADHFE1, ADM, ADM2, ADPRM, AEBP1, AFG2A, AGA, AGFG2, AGO1, AGPAT3, AGR2, AHR, AIF1L, AJAP1, AK4, AKAP1, AKAP12, AKAP8L, AKNA, AKR1B10, AKT1, ALDH16A1, ALDH1A2, ALDH1A3, ALDH1B1, ALDH3A1, ALDH4A1, ALG10, ALG2, ALOX5AP, ALOXE3, ALS2CL, AMD1, AMH, AMHR2, AMPD1, AMZ1, ANAPC1, ANG, ANK1, ANKMY2, ANKRA2, ANKRD12, ANKRD22, ANKRD33B, ANKRD34A, ANKRD45, ANKS6, ANTXR1, ANXA1, ANXA3, AP3B2, AP3M2, AP5Z1, APBA3, APBB3, APLF, APLP1, APOBEC3B, APOL2, APOL6, AQP3, ARC, AREG, ARFGAP3, ARG2, ARHGAP29, ARHGAP8, ARHGEF10, ARHGEF2, ARHGEF38, ARID3A, ARK2C, ARL14EP, ARL17A, ARL4A, ARL5A, ARMCX2, ARMCX3, ARMCX5, ARMCX6, ARNT2, ARRB1, ARRDC3, ARRDC4, ARSB, ASB11, ASB13, ASF1B, ASIC4, ASNS, ASPM, ASPNAT, ATAD2, ATAD5, ATF2, ATF3, ATF4, ATF6, ATG13, ATL3, ATP10D, ATP11A, ATP1B1, ATP2A3, ATP6V0A4, ATP6V0E2, ATP8B1, ATP8B3, ATXN1, AVIL, AVPI1, AZI2, B2M, B3GLCT, B3GNT5, B4GALNT1, B4GALNT3, B4GALT1, BAG3, BAHCC1, BATF, BBC3, BBS12, BCL10, BCL11A, BCL2, BCL6, BCL9, BDKRB2, BEND3, BEST1, BET1, BEX2, BEX4, BEX5, BHLHA15, BHLHE41, BIRC3, BLM, BLNK, BLTP2, BMAL1, BMF, BMP6, BMPR1B, BMPR2, BNIP1, BORCS6, BPIFA2, BRCA1, BRCA2, BRCC3, BRI3, BRI3BP, BRIP1, BSCL2, BTC, BTG1, BTG2, BTN2A2, BTN3A1, BTN3A2, BTN3A3, C17orf107, C17orf58, C17orf67, C18orf54, C19orf38, C1GALT1, C1QBP, C1orf210, C1orf35, C1orf54, C1orf56, C21orf58, C2CD4A, C2CD4D, C3, C3orf52, C4orf36, C4orf46, C5, C6orf132, C6orf163, C9orf153, C9orf72, C9orf85, CA2, CA3, CABLES2, CABYR, CACNA1D, CACNA2D2, CACNG4, CADM2, CALCOCO1, CALCOCO2, CALML4, CALML5, CAMK1G, CAMK2D, CAMKK2, CAPN5, CASP9, CASTOR2, CASZ1, CAV1, CBFA2T3, CBX4, CBX5, CBX6, CCDC112, CCDC121, CCDC163, CCDC174, CCDC28A, CCDC3, CCDC59, CCDC68, CCDC80, CCDC85C, CCDC88A, CCDC88B, CCDC9, CCDC91, CCL2, CCL20, CCM2, CCNA1, CCND1, CCNE1, CCNE2, CCNF, CCNG2, CCNL1, CCNO, CCT6B, CD101, CD55, CD83, CD8A, CDADC1, CDC25A, CDC37L1, CDC42EP2, CDC45, CDC7, CDCA7, CDHR3, CDK11A, CDK2, CDK20, CDK2AP2, CDK5R1, CDK7, CDKL2, CDKL5, CDKN1A, CDKN1B, CDKN2AIP, CDKN2B, CDR2, CDT1, CEBPB, CEBPD, CEBPG, CELSR2, CELSR3, CENPI, CENPK, CENPM, CENPO, CEP120, CEP57, CEP78, CFAP44, CFAP53, CFB, CGNL1, CHAC1, CHAF1A, CHAF1B, CHD2, CHD4, CHIC2, CHORDC1, CHRM1, CHRNA1, CHRNA9, CIART, CIC, CIMAP1B, CIP2A, CIRBP, CISH, CITED2, CKB, CLBA1, CLCN6, CLCN7, CLDN1, CLDN3, CLDN34, CLGN, CLIC3, CLK1, CLK4, CLSPN, CLSTN1, CMIP, CMKLR2, CMPK2, CMTM1, CMYA5, CNIH2, CNKSR1, CNN2, CNNM1, CNNM2, CNTNAP2, COCH, COG1, COG3, COL16A1, COL1A1, COL20A1, COL24A1, COL4A4, COL6A2, COPZ2, COQ10B, CORO1A, COX19, COXFA4L2, CP, CPEB2, CPEB3, CPNE2, CRACDL, CRACR2A, CRB3, CREB3, CREB5, CREBRF, CRY2, CRYBG2, CSK, CSPG5, CSRNP1, CSRP2, CTDSPL, CTH, CTPS1, CTSK, CTU1, CTXN1, CUZD1, CWC25, CXCL10, CXCL3, CXCL8, CXCR4, CXXC5, CYLD, CYP1A1, CYP1B1, CYP39A1, CYSTM1, DAB2IP, DAG1, DAPK2, DAPK3, DAPP1, DBP, DCBLD1, DCBLD2, DCTPP1, DDIAS, DDIT3, DDIT4, DDX43, DDX59, DEDD2, DENND2C, DENND3, DEPP1, DEPTOR, DGCR8, DGLUCY, DHFR, DHRS2, DHRS7, DHTKD1, DIAPH1, DKK1, DLL4, DLX3, DLX5, DMGDH, DNA2, DNAAF5, DNAH17, DNAH3, DNAH5, DNAH6, DNAJB1, DNAJB2, DNAJB4, DNAJB9, DNAJC12, DNAJC22, DNAJC25, DNAJC27, DNAJC4, DNAJC6, DNER, DNM3, DNMT3B, DNTTIP1, DOCK10, DOCK4, DOCK5, DOCK9, DOK3, DOK7, DORIP1, DPP3, DPY19L1, DPYSL5, DQX1, DRD1, DSC1, DSCC1, DSN1, DTL, DTNA, DTX3, DUS2, DUSP1, DUSP10, DUSP14, DUSP19, DUSP8, DUT, DXO, DYNC2I2, DYNLT2, DYRK3, DYRK4, DYSF, DZIP1L, E2F1, E2F2, E2F7, E2F8, EAF2, EDA2R, EDEM2, EDN1, EFEMP2, EFHD1, EFNA1, EFTUD2, EGFR, EGR1, EHBP1L1, EID1, EIF1, EIF1B, EIF2AK3, EIF4A2, EIF4EBP1, EIF4EBP2, EIF5AL1, ELAVL2, ELF3, ELFN2, ELK3, ELL2, EMC9, EML2, EMP2, EMP3, ENC1, ENHO, ENO2, ENO3, ENOX1, ENTPD6, ENTREP3, EOMES, EP400, EPB41L1, EPHA4, EPHB2, EPHB4, EPHB6, EPPK1, ERBB4, ERCC5, ERCC6L, ERG, ERICH2, ERLEC1, ERN1, ERO1B, ESAM, ESCO2, ESPL1, ESR1, ETV4, ETV5, EXO1, EXO5, EYA2, EYS, EZH1, F2R, F7, FA2H, FAABTP, FAAH2, FADS3, FAM110B, FAM111B, FAM124A, FAM135B, FAM167A, FAM171A1, FAM171B, FAM186B, FAM20B, FAM20C, FAM222A, FAM50A, FAM53B, FAM78A, FAM81A, FANCA, FANCB, FANCD2, FANCI, FARP2, FASN, FASTKD1, FBN2, FBRSL1, FBXL19, FBXL2, FBXO10, FBXO16, FBXO32, FBXO36, FBXO47, FBXO48, FBXO8, FDXACB1, FEN1, FEZ1, FGD6, FGF18, FGFR2, FGFR3, FGFRL1, FHIP1A, FHIT, FHOD1, FICD, FILIP1L, FKBP11, FKBP14, FKBP5, FLCN, FLNA, FLRT3, FMN1, FMNL3, FN1, FNDC10, FNIP1, FOS, FOSB, FOSL2, FOXC1, FOXD3, FOXN4, FOXO3, FOXO6, FOXP2, FOXP4, FOXQ1, FOXRED2, FRA10AC1, FREM2, FRMD5, FRY, FSBP, FSD1L, FSIP1, FTH1, FTL, FURIN, FUT3, FUT9, FYN, FZD3, FZD4, GAB2, GABARAP, GABARAPL1, GAD1, GADD45A, GADD45B, GADD45G, GALNT10, GALNT13, GALNT16, GALNT5, GAS2L1, GASK1B, GATAD1, GBP2, GBX2, GCAT, GCN1, GCNT1, GDF11, GDF15, GDPD5, GDPGP1, GEM, GEMIN4, GEMIN5, GEN1, GFOD2, GFPT1, GFRA1, GFRA2, GINS1, GINS2, GINS3, GINS4, GLB1L2, GLCE, GLIS2, GMPPA, GNAZ, GNB1L, GNL3, GNPTAB, GOLGA2, GOLGA5, GOLPH3L, GOLT1B, GORAB, GOT2, GPAT3, GPC4, GPCPD1, GPD2, GPNMB, GPR108, GPR146, GPR153, GPR156, GPR19, GPR37L1, GPR75, GPRC5A, GPRIN1, GPX2, GPX8, GRB10, GREB1L, GREP1, GRHL3, GSE1, GTF2IRD2B, GTPBP2, GTSE1, GUCY1A2, GXYLT2, GYG2, GYS1, H1-0, H1-10, H1-6, H2AX, H2BC26, H2BC3, H3C3, H3C4, H4C11, H4C12, H4C14, H4C15, H4C16, H4C9, HAUS7, HBEGF, HBP1, HCFC1, HCFC1R1, HCN2, HDAC5, HDAC9, HEATR3, HELLS, HENMT1, HERC5, HERC6, HERPUD1, HES1, HES4, HEY2, HILPDA, HINT3, HIP1, HIVEP2, HIVEP3, HK1, HLA-DQB1, HLA-F, HLF, HMGB1, HMGCS2, HMOX1, HNRNPAB, HNRNPDL, HOXA13, HOXA5, HOXB9, HOXC13, HOXC5, HOXC8, HR, HRK, HS1BP3, HS6ST3, HSD17B7, HSD17B8, HSF2, HSPA13, HSPA1A, HSPA1B, HSPA1L, HSPA6, HSPB8, HSPBAP1, HTR1D, HTT, HYAL2, ICA1, ICA1L, IDH3A, IDS, IDUA, IER3, IER5, IFIH1, IFNGR1, IFT57, IGF1, IGFBP5, IGSF3, IGSF5, IKBKE, IKZF3, IKZF5, IL15RA, IL16, IL17RC, IL18, IL18BP, IL23A, IL32, IL6, IL6R, IMPA1, ING3, ING4, INHBA, INHBB, INHBE, INPP4B, INTS12, IPO4, IQANK1, IQSEC1, IQUB, IRF1, IRF5, IRF6, IRGM, IRS2, IRX3, IRX5, ISG20, ISL2, ITGAM, ITGB3BP, ITGB5, ITGB6, ITPKC, ITPRID1, IZUMO4, JAG1, JMJD6, JMY, JUN, JUND, KANK2, KANSL1L, KAT14, KATNAL1, KCMF1, KCNC4, KCNG3, KCNH3, KCNK15, KCNK5, KCNN4, KCNV1, KCTD12, KCTD7, KDM3A, KHK, KIAA0319, KIAA0825, KIAA0930, KIF11, KIF26A, KIF5C, KIZ, KLF10, KLF11, KLF15, KLF2, KLF4, KLF5, KLF6, KLF7, KLF9, KLHDC2, KLHL24, KLHL27, KLHL28, KLHL29, KLHL31, KMT2D, KNL1, KNTC1, KRT19, KRT7, KSR2, KYNU, L1CAM, LACC1, LAMA5, LAMB1, LAMB3, LAMC2, LARGE1, LARGE2, LARP1B, LARP6, LCA5, LCA5L, LCMT2, LCN2, LDHA, LDHD, LENG1, LETM1, LFNG, LGALS3, LGI2, LHFPL6, LHX2, LIF, LIG1, LIMA1, LIN7A, LINGO1, LIPT1, LMBR1, LMBR1L, LMNB1, LMNB2, LMNTD2, LMX1B, LNX1, LONRF1, LPAR1, LPCAT1, LRFN1, LRFN3, LRIF1, LRIG1, LRP1, LRP4, LRP8, LRRC20, LRRC37A2, LRRC37B, LRRC45, LRRC49, LRRC8C, LRRFIP2, LSM3, LSMEM1, LST1, LTA, LTB, LTBP1, LURAP1L, LYPD1, LYPD6, LYRM9, LZTFL1, MAB21L4, MACIR, MAD2L1, MAFB, MAFF, MAFK, MAGEE1, MALL, MAML3, MAMLD1, MAP1B, MAP1LC3B, MAP1LC3B2, MAP2, MAP3K8, MAPK8IP1, MAPRE2, MARCHF1, MARCKSL1, MARVELD1, MAST3, MATCAP2, MB21D2, MBIP, MBNL3, MBOAT7, MCCC1, MCIDAS, MCM10, MCM2, MCM3, MCM4, MCM5, MCM6, MCM7, MCOLN2, MCOLN3, MDGA1, MEAF6, MED10, MED12L, MED30, MED8, MEF2D, MEGF8, MEGF9, MEIS1, METTL18, METTL22, METTL25B, MEX3A, MFAP1, MFAP3L, MGAM, MGAT2, MGAT5, MIA2, MICAL2, MICAL3, MICB, MICOS10, MID1IP1, MIDN, MITD1, MLLT3, MMACHC, MMP13, MMS22L, MN1, MORC2, MORN4, MOV10L1, MPP2, MPZL2, MROH6, MROH8, MRPS10, MSANTD3, MSANTD4, MSH2, MSI1, MST1, MT1F, MT1X, MTARC2, MTCL1, MTCL2, MTHFD1, MTHFD2, MTMR11, MUC5AC, MUC5B, MVP, MX1, MXD1, MYB, MYBL2, MYC, MYCBP, MYCL, MYD88, MYDGF, MYEOV, MYG1, MYH10, MYLK2, MYO15B, MYO16, MYO18A, MYOF, MYOM1, MYORG, MYZAP, N4BP2L1, NAALADL2, NACC1, NACC2, NAGK, NAIF1, NAMPT, NAP1L2, NAP1L5, NAPRT, NAPSA, NASP, NAT16, NAV2, NBEA, NBPF1, NCAPD3, NCAPG2, NCLN, NCMAP, NCOA7, NCOR2, NCR3LG1, NCS1, NDC1, NDRG1, NDRG4, NDST1, NECTIN1, NEDD4L, NEDD9, NEK8, NELL2, NEMP2, NETO2, NEU1, NEURL1B, NEURL3, NF2, NFATC1, NFE2L1, NFE2L2, NFE2L3, NFIC, NFIL3, NFIX, NFKB1, NFKB2, NFKBIA, NFKBIB, NFKBIE, NFKBIL1, NFKBIZ, NGFR, NHERF1, NHSL2, NIBAN1, NIPAL1, NKPD1, NLGN2, NMI, NOAZFP, NOCT, NOL4L, NOP53, NOTCH1, NOVA2, NOXA1, NPC2, NPIPB11, NPIPB2, NPR3, NPTXR, NPY1R, NR1D1, NR1D2, NR2F1, NR3C1, NR4A3, NR5A2, NRARP, NRBF2, NRCAM, NRGN, NSMCE3, NTN1, NTN4, NUCB2, NUDT17, NUDT3, NUP155, NUP188, NUP205, NUP210, NUPR1, NYNRIN, OFD1, OGA, OGDH, OLFML2A, ONECUT1, ONECUT3, OOEP, OPTN, ORC1, OSER1, OTUD1, OTX1, OVGP1, P2RY2, P2RY6, P3H1, PABIR2, PABPC1L, PACS1, PACSIN1, PADI2, PAG1, PALD1, PAN2, PAQR4, PARP1, PARP6, PARP8, PASK, PATL2, PBDC1, PBX1, PC, PCDH7, PCDH9, PCDHA10, PCDHA6, PCDHB16, PCDHB2, PCDHB3, PCDHB4, PCDHGA11, PCDHGC3, PCGF1, PCK2, PCLAF, PCLO, PCNA, PCP2, PCSK4, PCSK6, PCYOX1L, PDE1C, PDE2A, PDE3B, PDE4A, PDGFRL, PDK4, PDRG1, PDSS1, PDXK, PEAR1, PELI2, PER1, PFKFB2, PFKFB3, PGAM1, PGAP6, PGBD5, PGK1, PGM2L1, PGM3, PGR, PHF11, PHF19, PHF21A, PHF24, PHGDH, PHKG1, PHLDA2, PHLDA3, PHTF2, PHYH, PIERCE2, PIGBOS1, PIGM, PIGU, PIGW, PIK3AP1, PIK3C2B, PIK3IP1, PIM3, PIP4P1, PIP5K1B, PIP5K1C, PITX1, PKIG, PKM, PKMYT1, PKP1, PLA2G4C, PLCD1, PLCD3, PLCH1, PLD1, PLD6, PLEC, PLEK2, PLEKHA2, PLEKHG1, PLEKHG2, PLEKHG6, PLEKHH2, PLEKHM3, PLEKHO2, PLEKHS1, PLK2, PLOD2, PLPP1, PLPP3, PLPP5, PMAIP1, PMEPA1, PNP, PNPLA7, PNPLA8, PNRC1, POC1A, PODNL1, POLA1, POLA2, POLD1, POLE, POLE2, POLK, POLN, POLQ, POLR1A, POLR1G, POLR2L, POLR3G, POLR3H, POM121, POMZP3, POP1, POU2F3, PPFIA4, PPIA, PPM1E, PPM1K, PPM1M, PPOX, PPP1R10, PPP1R15A, PPP1R18, PPP2R2A, PPP2R2C, PPP2R5B, PRADC1, PRDM10, PRDX1, PREB, PREX1, PRICKLE1, PRIM1, PRKACA, PRKAR1B, PRKCD, PRKDC, PRKG1, PRKG2, PRKRIP1, PRKX, PRORP, PROSER2, PRPF39, PRR12, PRR14L, PRR16, PRSS16, PRSS22, PRXL2B, PSD4, PSMB10, PSMD1, PSMD2, PTBP3, PTGER4, PTGFRN, PTGS2, PTHLH, PTK7, PTMA, PTPDC1, PTPRG, PTPRH, PTPRM, PTPRN2, PTPRS, PTPRU, PTTG2, PURB, PXDN, PXMP4, PXN, PYGM, PYROXD1, QPCT, RAB17, RAB24, RAB31, RAB32, RAB33B, RAB36, RAB39A, RAB39B, RAB3D, RAB3IL1, RAB9A, RABAC1, RAD51, RAD51AP1, RAD52, RAD54L, RAPGEFL1, RARA, RASD1, RASL10B, RASL11B, RASSF1, RASSF2, RASSF5, RASSF9, RBBP8NL, RBL1, RBM14-RBM4, RBM39, RBM43, RBM48, RBP5, RBPMS2, RECQL4, REEP1, REL, RELB, RELL2, RENBP, RERG, RET, RFC5, RFESD, RFLNB, RFNG, RFT1, RFWD3, RGL1, RGL2, RGMA, RGPD2, RGS14, RGS16, RGS2, RHBDD3, RHOB, RHOBTB2, RHOH, RHOU, RHOV, RIGI, RIMS4, RINL, RIOK3, RIPK2, RIPOR1, RIT1, RMI2, RNASEH2A, RNASEK, RND1, RND3, RNF113A, RNF125, RNF146, RNF185, RNF187, RNF19B, RNF208, RNFT1, RNFT2, ROBO3, RORA, RORC, RP1L1, RP9, RPA1, RPL3L, RPP25, RRAGC, RRAGD, RRAS, RRM1, RRM2, RRP1B, RSKR, RSPH1, RSRC2, RTCA, RTKN2, RUNX2, RUSF1, RWDD2A, S100A16, S100P, S1PR5, SACK1E, SACK1H, SACS, SALL4, SAMD1, SAMD11, SAMHD1, SAPCD1, SAPCD2, SARNP, SAT1, SAT2, SAV1, SBK1, SCAMP5, SCAND3, SCARA5, SCARB1, SCD5, SCEL, SCFD1, SCNN1A, SCNN1D, SDC1, SDC3, SDCBP, SDE2, SDK1, SDR16C5, SDS, SEC24D, SELENOK, SELENOM, SELENON, SELENOP, SELENOS, SEMA3B, SEMA3F, SEMA4B, SEMA5A, SEMA6B, SEPTIN9, SERINC4, SERP1, SERPINB8, SERPINE1, SERTAD1, SERTAD4, SESN2, SESTD1, SETDB2, SFT2D2, SFXN2, SGK1, SGTB, SH2B3, SH2D3A, SH3BGR, SH3BP1, SH3PXD2B, SH3RF2, SHANK3, SHC2, SHISA9, SHROOM4, SIAH1, SIAH2, SIDT1, SIPA1, SIPA1L2, SIRPA, SIRT2, SIX2, SKA2, SKI, SKP2, SLC10A7, SLC12A5, SLC16A10, SLC16A7, SLC19A1, SLC1A4, SLC22A13, SLC25A10, SLC25A23, SLC25A27, SLC25A36, SLC29A1, SLC29A3, SLC29A4, SLC33A1, SLC35A4, SLC35F1, SLC38A12, SLC39A10, SLC3A2, SLC41A2, SLC43A1, SLC44A1, SLC4A11, SLC67A1, SLC6A14, SLC6A16, SLC6A6, SLC6A9, SLC7A11, SLC7A2, SLC9A2, SLC9D1, SLCO2A1, SLCO4A1, SLK, SLPI, SLX4, SMAD6, SMAD7, SMC1A, SMC2, SMIM26, SMIM29, SMIM3, SMPDL3B, SMYD2, SNAI1, SNAI2, SNAP91, SNAPC1, SNCB, SNED1, SNIP1, SNTB1, SNTB2, SNTN, SNX2, SOCS1, SORD, SOWAHC, SOX21, SOX30, SOX6, SOX9, SP100, SPAAR, SPAG9, SPARCL1, SPATA33, SPATA7, SPC24, SPC25, SPIN4, SPIRE1, SPMAP2, SPMAP2L, SPRED2, SPRED3, SPRR1A, SPRYD3, SPSB3, SPTB, SPTBN2, SPX, SQSTM1, SRC, SREBF1, SRPK1, SSBP2, SSR3, SSTR2, ST3GAL1, ST3GAL5, ST8SIA6, STARD8, STC1, STC2, STEAP1, STEAP3, STK32A, STMND1, STOM, STON1, STON2, STOX2, STX11, STX19, STX3, STX5, STXBP4, STYK1, SUFU, SUMF2, SUPT16H, SUPT3H, SUV39H1, SVIL, SYCE1L, SYCP3, SYDE1, SYF2, SYNDIG1, SYNE1, SYNE2, SYNE3, SYNGR3, SYNJ2, SYT1, SYT12, SYTL1, SYTL2, SYTL5, TAF1D, TAP1, TAPBP, TARDBP, TBC1D15, TBC1D16, TBC1D19, TBC1D24, TBC1D8B, TBX3, TBX4, TCEA1, TCEAL3, TCEAL4, TCEANC, TCF19, TCF7L1, TCFL5, TCN2, TCP11L2, TEC, TEF, TENT5A, TENT5C, TERF2IP, TERT, TES, TET1, TEX15, TFDP1, TFE3, TFPI, TFRC, TGDS, TGFB1, TGIF1, TGIF2, THAP1, THAP3, THAP8, THAP9, THBS3, TIAM1, TICAM1, TICRR, TIFA, TIGD6, TIMELESS, TIMM23B, TIMM9, TIPARP, TIPE1, TJAP1, TK1, TLCD3B, TLCD4, TLCD5, TLE1, TLE3, TLE4, TLL1, TMC4, TMC6, TMEM109, TMEM125, TMEM132B, TMEM140, TMEM156, TMEM167B, TMEM170B, TMEM191B, TMEM198, TMEM201, TMEM229B, TMEM39A, TMEM42, TMEM44, TMEM64, TMEM80, TMPO, TMPRSS4, TMSB4X, TMT1A, TMTC4, TNF, TNFAIP3, TNFRSF10B, TNFRSF13C, TNFRSF9, TNRC18, TNS2, TNS3, TOM1, TOM1L1, TOMM5, TONSL, TOX2, TOX3, TP63, TP73, TPH2, TPP1, TPST2, TRAF4, TRAF6, TRANK1, TRAPPC2B, TRIB2, TRIB3, TRIM13, TRIM14, TRIM16, TRIM29, TRIM5, TRIM62, TRIM71, TRIP13, TRMO, TRMT10B, TRPV3, TRPV6, TRRAP, TSNARE1, TSPAN12, TSPAN14, TSPAN5, TSPYL2, TTC21A, TTC33, TTC39B, TTF2, TTL, TTYH3, TUBA1B, TUBA1C, TUBA4A, TUBB, TUBB4B, TUBE1, TUBG1, TUFT1, TXNIP, TYMS, TYRO3, U2AF1L4, UAP1L1, UBALD2, UBAP1L, UBASH3B, UBC, UBE2B, UBE2T, UBR7, UBXN1, UCN, UCP3, UFM1, UGT8, UHRF1, UIMC1, ULBP1, ULBP2, UNC5A, UNC79, UNG, USE1, USP17L7, USP36, USP54, UTP20, UVRAG, VAMP2, VANGL1, VASH2, VAT1, VAV2, VCPKMT, VEGFA, VEPH1, VLDLR, VOPP1, VPS28, VPS9D1, WARS1, WDHD1, WDR17, WDR19, WDR45, WDR76, WDR83, WDSUB1, WHR1, WIPF1, WIPI1, WNK2, WNT6, WSB1, WSCD1, XDH, XK, XPNPEP3, XPOT, XRCC2, XRCC5, XXYLT1, XYLB, YIPF5, YJU2B, YPEL2, YPEL5, YTHDC1, ZBED3, ZBTB10, ZBTB21, ZBTB42, ZBTB49, ZBTB7A, ZC2HC1A, ZC3H12A, ZC3H12C, ZC3H4, ZC3H6, ZCCHC14, ZCCHC8, ZCWPW1, ZCWPW2, ZDHHC12, ZFAND1, ZFAND2A, ZFAND2B, ZFHX2, ZFP36, ZFPL1, ZFTA, ZGRF1, ZKSCAN4, ZMAT1, ZMAT4, ZMAT5, ZMIZ1, ZMYM5, ZNF10, ZNF107, ZNF140, ZNF16, ZNF169, ZNF182, ZNF184, ZNF205, ZNF213, ZNF222, ZNF257, ZNF331, ZNF350, ZNF365, ZNF367, ZNF391, ZNF423, ZNF433, ZNF436, ZNF44, ZNF441, ZNF442, ZNF449, ZNF483, ZNF492, ZNF519, ZNF524, ZNF550, ZNF569, ZNF581, ZNF589, ZNF611, ZNF66, ZNF669, ZNF688, ZNF704, ZNF711, ZNF724, ZNF726, ZNF730, ZNF732, ZNF750, ZNF79, ZNF793, ZNF8, ZNF81, ZNF813, ZNF821, ZNF841, ZNF850, ZNF98, ZRSR2, ZSCAN12, ZSCAN18, ZSCAN21, ZSCAN26, ZSCAN31, ZWINT

Column: mcr-25-0964_supplementary_table_s4_suppst4.xlsx-FULR-Gene_name
Genes (771): AAK1, AARS1, ABCA12, ABCC2, ACACB, ACKR3, ACOT7, ACP6, ACSL1, ACSL4, ACSS2, ADAMTS17, ADAMTSL4, ADGRF4, ADIRF, ADM2, AFAP1L2, AGA, AGR2, AHR, AKAP5, AKNA, AKR1C1, AKR1C2, AKR1C3, ALPK1, AMOTL2, ANKRD31, ANLN, ANOS1, ANXA1, ANXA3, APOL6, AR, AREG, ARF4, ARFGAP3, ARHGAP33, ARHGAP9, ARHGDIA, ARHGEF2, ARHGEF39, ARMCX3, ARRDC4, ASF1B, ASNS, ASPH, ASPM, ASS1, ATAD2, ATAD5, ATF3, ATF6, ATP2A3, ATP2C2, ATP6V0A4, ATP6V1B1, ATXN1, AURKB, B9D1, BACH2, BARD1, BCAM, BCAS1, BEST1, BET1, BEX2, BHLHA15, BHLHE40, BIRC5, BLM, BRCA1, BRCA2, BRI3BP, BRIP1, BRME1, BRWD1, BTBD16, BTN3A3, C18orf54, C1GALT1, C1QL1, C1orf21, C1orf54, C21orf58, CALB2, CALM3, CALML5, CARHSP1, CARS1, CAV1, CBLB, CBX4, CCDC170, CCNA1, CCNA2, CCNE2, CCNF, CCNYL1, CCPG1, CD55, CDC25A, CDC45, CDC7, CDCA2, CDCA3, CDCA4, CDCA5, CDCA7, CDCA8, CDK1, CDK2, CDKL2, CDKN1A, CDKN2C, CDT1, CEBPB, CEBPG, CENPF, CENPH, CENPI, CENPK, CENPM, CENPQ, CENPU, CENPW, CEP128, CEP152, CHAC1, CHAF1A, CHAF1B, CHTF18, CIP2A, CIT, CKAP2L, CLCN6, CLDN1, CLEC3A, CLGN, CLIP4, CLSPN, CNIH2, CNTNAP2, COLGALT2, COPZ2, CPEB2, CPEB3, CRABP2, CREB3, CREB5, CRLF1, CT45A10, CTSV, CXCL12, CYP1A1, CYP1B1, CYP2J2, CYP4F11, CYP51A1, DAPP1, DCK, DCLK1, DDIAS, DDIT3, DDIT4, DEPDC1B, DGLUCY, DHCR7, DHFR, DHTKD1, DIAPH3, DLC1, DLGAP5, DMC1, DMGDH, DNA2, DNAH11, DNAJB9, DNAJC10, DNHD1, DNMT1, DNMT3B, DOCK2, DONSON, DORIP1, DSCC1, DTL, DUSP10, DUSP4, DUSP5, DUT, E2F1, E2F2, E2F7, E2F8, EDA2R, EDEM1, EDEM2, EGR1, EGR3, EID3, EIF2AK3, ELAPOR1, ELFN2, EME1, EMP2, ENTPD7, EPB41L1, ERBB4, ERCC6L, ERICH2, ERLEC1, ERN1, ERO1B, ERRFI1, ERVMER34-1, ESCO2, ESPL1, ETS2, ETV5, EXO1, EYA2, FAABTP, FADS3, FAM111B, FAM222A, FAM81A, FANCA, FANCB, FANCD2, FANCI, FBP1, FBXO32, FDFT1, FDPS, FEN1, FGF21, FGFR3, FHL2, FICD, FKBP11, FKBP14, FLRT3, FLT4, FMNL3, FN3KRP, FNDC10, FNDC3B, FOS, FOSL1, FOXI1, FOXP2, FRY, FTH1, FTL, FUT3, FYN, GABRB2, GABRP, GADD45A, GALNT12, GALNT16, GAMT, GCLC, GCLM, GDF15, GFPT1, GFRA2, GINS1, GINS2, GINS3, GINS4, GMNN, GMPPA, GOLGA5, GOLGA6L9, GPAT3, GPCPD1, GPR19, GPRC5B, GPRC5C, GREP1, GTPBP2, GTSE1, H1-2, H1-3, H1-5, H2AC11, H2AC12, H2AC14, H2AC16, H2AC17, H2AC21, H2AC4, H2AC8, H2AX, H2BC11, H2BC13, H2BC14, H2BC17, H2BC18, H2BC21, H2BC5, H2BC9, H3C1, H3C10, H3C12, H3C13, H3C14, H3C15, H3C2, H3C7, H3C8, H4C1, H4C11, H4C2, H4C3, H4C4, HASPIN, HAUS5, HBEGF, HELLS, HERPUD1, HJURP, HMCES, HMCN1, HMGB2, HMGCR, HMGCS1, HMOX1, HOXB9, HPSE, HR, HRK, HSD17B7, HSPA13, HSPA2, HSPA5, HUNK, HYOU1, ICA1L, IDH1, IDI1, IFRD1, IGDCC3, IGF2BP1, IGFBP5, IL17RB, IL21R, IL32, IL6, INCENP, INHBA, INHBE, INSIG1, IRF2BP2, IRX3, ISG20, ITGA2B, ITGA6, ITGB3BP, JMY, KANK2, KATNAL2, KCNK3, KCNN4, KDM7A, KIF11, KIF15, KIF18B, KIF20A, KIF21B, KIF23, KIF24, KIFC1, KLF6, KLF7, KLHDC7B, KLHL24, KLHL5, KNL1, KNTC1, KPNA7, KRT7, KSR1, LAMC2, LAMP3, LARP1B, LARP6, LBHD1, LCN2, LDLR, LDLRAD4, LHFPL2, LHX2, LIG1, LIPA, LIPG, LMAN1, LMLN, LMNB1, LONRF2, LOXL2, LPIN1, LRFN5, LRP4, LRRC49, LRRCC1, LSS, LURAP1L, LZTFL1, MAD2L1, MAGI3, MAP1B, MAP1LC3B, MAP2, MAP2K6, MAPK6, MASTL, MATK, MCM10, MCM2, MCM3, MCM4, MCM5, MCM6, MCM7, MCTP2, MCUB, ME1, MELK, MGAT2, MIA2, MID1, MKI67, MMS22L, MND1, MNS1, MOCOS, MOV10L1, MSMO1, MSTO1, MT2A, MTFR2, MTHFD2, MTHFR, MVD, MYBL1, MYBL2, MYCL, MYO10, MYO1H, MYORG, N4BP2, NAALADL2, NAV2, NCAM2, NCAPG, NCAPG2, NCAPH, NDC80, NECTIN1, NEIL3, NEK8, NEK9, NEU1, NFE2L1, NIBAN1, NLGN1, NMNAT2, NMU, NRGN, NRL, NRM, NRXN3, NUCB2, NUDT1, NUPR1, NUSAP1, NXPE3, NYNRIN, OIP5, OLFML2A, ORC1, OSGIN1, OTULINL, P4HA2, PABPC1L, PACSIN1, PAG1, PALLD, PALMD, PAPOLB, PBK, PCK2, PCLAF, PCLO, PCNA, PCNX2, PCSK9, PDE10A, PDE5A, PDIA5, PDZRN3, PEG10, PFKFB2, PGM2L1, PGM3, PHF19, PHLDA1, PHLDB1, PHLDB2, PIF1, PIGA, PIP5K1B, PKIA, PKMYT1, PKN3, PKP1, PLA2G3, PLA2G4C, PLAC1, PLCH1, PLCL1, PLD1, PLEK2, PLEKHG1, PLEKHH2, PLIN2, PLK4, PLPP5, PMAIP1, PMEL, PMP22, PNPLA8, POLA2, POLD1, POLE, POLE2, POLQ, POTEF, PPM1K, PPM1N, PPP1R15A, PPP1R3C, PRELID2, PRIM1, PRIMA1, PRKCD, PRNP, PRR15, PRRT2, PRSS16, PRTFDC1, PRUNE2, PSAT1, PSG9, PSMC3IP, PSRC1, PTH1R, PTPDC1, PTTG1, RAB32, RAB39B, RAB3A, RAB3B, RAB3IL1, RAD51, RAD51AP1, RAD54B, RAD54L, RANBP1, RAPH1, RASD1, RBKS, RBL1, RCN3, RECQL4, REEP1, RET, RETREG1, RFC2, RFC4, RFC5, RFX2, RGCC, RGS16, RHBDL3, RHOQ, RIBC2, RMI2, RNASEH2A, RNF187, RORA, RORC, RRM1, RRM2, RUNX1T1, RUNX2, S100A4, S100P, SACK1B, SAMD11, SC5D, SCAND3, SCARA3, SCEL, SEC11C, SEC23B, SEC24D, SEC61A1, SEL1L, SEL1L3, SELENOM, SELENOS, SEMA6B, SEPHS2, SEPTIN3, SERP1, SERPINB8, SERPINE2, SERTAD4, SESN2, SFMBT2, SGO1, SGO2, SGTB, SH3BGR, SH3BP1, SHMT2, SIPA1L2, SKA3, SKIDA1, SKP2, SLC10A5, SLC1A4, SLC22A31, SLC25A36, SLC27A6, SLC2A12, SLC30A7, SLC33A1, SLC3A2, SLC43A1, SLC6A9, SLC7A11, SLC9D1, SLCO4C1, SLCO5A1, SLFN5, SLITRK6, SMAD6, SMOC1, SMOX, SNRNP25, SOX4, SPC24, SPC25, SQLE, SQSTM1, SRPRB, SSR3, STARD4, STC2, STK40, STMN1, STON1, STOX1, STX5, SULT2B1, SUSD2, SUV39H1, SYCE2, SYNE1, SYNE2, SYNE3, TACC2, TACC3, TCEA1, TCF19, TCP11L2, TEDC1, TEDC2, TERT, TES, TFPI2, TGM1, THBS1, THSD4, TICRR, TIMELESS, TK1, TLCD2, TLCD3B, TLR2, TMEM106C, TMEM150C, TMEM156, TMEM201, TMEM236, TMEM263, TMEM39A, TMEM45A, TMEM64, TMT1A, TNFRSF10B, TNFRSF13C, TNFRSF21, TONSL, TOP2A, TP73, TRAIP, TRERF1, TRIB3, TRIL, TRIP13, TRPV6, TSPYL2, TTC39B, TTLL7, TUBA1B, TUBB, TUBB2B, TUBB4B, TUBE1, TVP23C, TYMS, TYRO3, UHRF1, ULBP2, UNC13A, UNG, UPK1A, UPK2, UPP1, UST, VAT1L, VEGFA, VLDLR, VRK1, WARS1, WDHD1, WDR17, WDR25, WDR45, WDR62, WDR76, WIPI1, WNT10B, WNT11, WNT5A, WSB1, XPOT, XRCC2, ZBTB21, ZCWPW1, ZFAND1, ZGRF1, ZMAT1, ZMAT4, ZNF165, ZNF296, ZNF367, ZNF385A, ZNF541, ZNF608, ZNF674, ZNF695, ZNF841, ZSCAN31, ZWINT
